Gene lists read by software from the paper's tables and supplementary files (Rummagene). Names were converted to human gene symbols, whatever the organism studied; row order is not kept.

Genes (5): F3, F7, ATP5PF, F5, F2
Column: v1.xml-Table_2-Formulation

Genes (6): MMP3, CRP, IL6, ICAM1, CXCL13, VEGFA
Column: v1.xml-Table_5-Protein

Paper: PMC13708674
